Paper: PMC3620060 (part 8 of 8)
Gene lists read by software from the paper's tables and supplementary files (Rummagene). Names were converted to human gene symbols, whatever the organism studied; row order is not kept.

Column: pone.0060788.s002.xls-siRNA_RI_pf-Ensembl_gene
Genes (1527): ANP32B, CHMP4B, GRWD1, DIDO1, EIF4G3, CD99L2, KPNA6, MRPL4, PAFAH1B3, CCT8, SAP130, UIMC1, NUP93, MAPKAP1, LUC7L3, SLC37A3, CHAC2, UTP6, POLR2L, LAMTOR4, NFYC, UBA2, RFXAP, UQCRC1, PRPF38B, YWHAE, SLC25A5, PDRG1, SNRNP40, CCAR1, MTHFD1L, ANXA5, ADAR, U2AF2, TK1, SFXN1, IP6K2, SUPT6H, RRBP1, CNP, RPA1, ATAD3A, PGLS, ELAC2, TRIM41, INTS13, RSRC2, DROSHA, GSTP1, CNIH4, APP, PTDSS1, TMEM91, SLC25A13, CCDC86, GPC3, MED25, FKBP10, SVBP, BUD31, ORC3, SAMM50, PAF1, DGCR2, NUP43, PSMG3, NDUFAF4, GATAD2A, AMFR, ETFA, WDR6, DZIP1, CFAP36, CCNF, SIVA1, NOC3L, CDYL, HSPA4, IDH3A, MTA1, FLOT2, NKAP, HNRNPAB, SCAF1, RPL8, LAPTM4B, CTNNBL1, MLF2, EDF1, CNOT10, MLST8, ELAVL1, LUC7L, NOP14, UBE2Z, PTGES2, BABAM2, EIF2AK1, ICMT, BRMS1, IFRD2, IDH1, EDC3, EPRS1, VPS26B, PPAT, AARS1, DDX54, NPM3, VBP1, FAM32A, TSC2, ZNF428, ATP6V1F, SEPTIN2, NCBP3, NCAPH2, NDUFA8, IFFO1, KIAA0319L, SZRD1, LRRC59, PPRC1, EPN1, BTBD1, CTNNB1, FKBP3, UBALD1, RPS8, WLS, MAP3K3, PRPS1, CBX6, RAD51AP1, CTNNAL1, CSNK1E, DESI2, PAXBP1, UQCRB, FN3KRP, ZDHHC5, MRPL27, GNAI2, UCK1, CNOT3, NCAPD3, FSAF1, SELENOO, TOMM7, TASOR, DDX17, DRG1, POLR1C, TSNAX, SLC25A39, PPME1, POLR2H, RHOA, BCL7C, MCM2, USP7, PPIF, NSMF, ATP6V1G1, DYNC2I1, MED24, PPT1, TALDO1, TMEM9, BUB3, TEX10, TXN, ATP13A2, DPM1, FASTKD4, PCNT, COG4, DDA1, PAIP2, ASXL2, DBN1, SUCLG1, POLD1, THOP1, SF3B1, EEF1A2, ILF2, UBE2E2, CAMK1, RNF130, MAPRE1, ATP6V0A1, BAZ1A, IDH3G, WDR74, DNM2, COLGALT1, FMR1, DNPH1, ANKRD17, RPL38, HEATR1, PABPC4, SPAG5, CRELD2, BLTP2, ACIN1, M6PR, FANCA, RIC8A, UBE2G1, JPT1, MYDGF, RFC5, ITPA, TMEM184B, CC2D1A, HDAC1, RIMKLB, QTRT1, NUDCD3, SRSF7, UBP1, ATXN10, RECQL5, IFT54, TRMT6, ZRANB2, AP2A1, CENPV, MAPK1, SEC61A1, RRP12, MTPN, KIF22, SETD2, VPS51, CSTF1, RPL3, YIPF3, MRPS12, SCAF4, EWSR1, SCAMP3, SNRNP70, CDK4, LIN9, JAGN1, SENP8, YTHDF1, ALYREF, TFRC, AURKB, RBM39, CD81, ASF1B, FAF1, IFT27, RFC1, BEX3, TUBGCP2, MGRN1, EFTUD2, NCOR1, LAMTOR5, ANAPC5, AAMP, CLPP, TUBB4B, UBE3C, PWP2, PKM, ZC3H14, CCDC167, ECI1, CAD, COPZ1, TNPO2, DCXR, AMOT, VCL, AP1M1, CDC25A, LPCAT1, LARP1, SPOUT1, IGHMBP2, PTBP1, TUBA1B, COX4I1, PLIN3, CTNNA1, DDX27, ARPC2, CINP, NOC2L, NDUFS6, CYBA, SPOP, DNAJC2, RSRC1, LAMTOR2, TTC19, PHRF1, PSMC3IP, RRP15, MED14, HDGF, FLII, NDUFS5, MESD, PMPCA, HJURP, EBNA1BP2, DVL2, NMT1, RTF2, EXOSC4, SOD1, NXPE3, UFD1, LSM4, NUDC, MCMBP, CAPN2, ARL3, TDP2, ZNF282, KCTD10, PRDX1, CCDC43, YBX3, DEK, GAPVD1, SCYL1, TRAIP, IPO9, MRPS14, TMEM115, CHUK, RPS4X, CCT7, INO80E, HNRNPDL, THUMPD3, NOM1, AFDN, ROCK2, C1orf35, SRRT, BCOR, FARSB, NUP88, WDR43, PXMP2, CTR9, QRICH1, SLC7A5, FOXM1, SH3GLB1, ANLN, PRMT5, PDHB, DIAPH1, KIF4A, SF3B2, EDEM1, BOD1, CRTC1, TRAP1, SCFD1, PPP1CC, MTF2, GPS1, SHB, CDK2AP1, ABCF2, SCAMP2, WDR83OS, PMM2, S100A13, HSD17B10, RPA2, SSR4, ZC3H7B, CPVL, DHX37, ZMYND19, UBR5, CHD8, MBTPS1, MTMR1, GNL2, FTSJ3, PELP1, UTP4, NUDT1, FASTK, ERH, SLC1A3, STC2, ARPC1A, WDR48, STX12, MTCH1, HAX1, PRPF40A, SLTM, RAB11B, ISOC1, HMG20B, NOP2, ADAT2, IWS1, GNL3, ATP5ME, APLP2, ATP6V1E1, NRDE2, RAD21, CAPNS1, CCNA2, UMPS, HES4, SLC39A9, NDUFS7, FAM219B, DNAJC8, BMS1, CDC34, ERLIN2, CDKN2A, PEBP1, NENF, TGFB1, RTCB, UBE2G2, PDHA1, RANGAP1, SERP1, HDLBP, RAC3, EZR, TMEM109, NCAPD2, STUB1, UPF1, FBXO28, KMT2A, USP39, HINT1, HOXB9, RPN1, TRIM44, APRT, NDUFB7, MRPL17, ZNF24, CKAP2, DNAJB6, XRCC5, HNRNPA2B1, PPP2R1A, PRKCSH, FAM120A, DCTN3, PRKAR2A, TIAL1, MRPS2, E2F1, EIF5B, RFC2, PSMD10, IPO5, CPSF4, MRPL2, NSMCE2, TBC1D10B, SNX2, TAF12, ERGIC3, PPP2R5D, SLIT2, DGCR8, CLASRP, CYC1, TUFM, TIMM22, CAND1, EEF2, VCP, LSR, COG2, TRIM28, NR2F1, EIF3M, MRPL21, RAB35, PSMD14, EEF1D, DBI, MKRN2, ZNF276, TRIR, NDUFA3, DYNC1H1, TRA2B, MAPRE2, AEN, LYAR, RAF1, VEGFA, YTHDF2, GLA, GTF3C3, OAT, EIF3B, ZNF212, RPS19, DDX5, CTSD, REEP5, EIF4A3, PLTP, C1QBP, FAM174C, SPTAN1, STARD7, METAP2, SGSM3, WDR73, ENAH, GRSF1, NUDT21, G3BP2, RPS16, MRPL15, SNAPC4, UBE2A, COX15, RFWD3, UBE2I, PSMB7, MAT2A, NELFCD, MSH6, POLR3A, DDX23, KCMF1, ESS2, DDX39A, ATP5IF1, FBL, DNAJC21, PICK1, QARS1, FAF2, PPID, FTO, DCAF12, GATAD2B, PSMC4, SCRN1, RAB3GAP1, DPF2, CDCA8, MYBL2, NDE1, CPSF3, MFN2, HNRNPC, DENND5A, RNASEH2A, MAF1, NDUFB10, ITCH, POLR2F, NT5DC2, SERINC3, DYNC1LI1, MAPKAPK2, AKR1B1, SRSF5, RPL14, EIF3D, PRDX2, MAP3K21, CA8, EMC8, PPP1R8, SETDB1, SREBF2, PSMA7, CHCHD3, CCNB2, TMEM259, ARGLU1, KHSRP, DERL1, SLC25A10, METTL9, TXNRD2, SYAP1, TIMELESS, CCDC97, RPS6KB1, FUBP3, RRP1, FNBP4, RER1, HDDC2, DLST, CCDC117, RUVBL1, CPSF1, BABAM1, PSMB4, STOML2, WDR62, POLR2J, BAP1, HDAC3, PSMA4, ENO1, MRPL52, MAP4, CDK16, MATR3, ESPL1, VMP1, FBRS, SCAMP4, SPC24, PSMD13, DRG2, TMED5, HINT2, MAP7D1, COMMD4, NKTR, ADSL, RBM25, CAPZB, TFG, NDUFB11, BRD4, DDX21, RIOK3, AKAP1, ARF1, PSMC3, CEP104, BAIAP2L1, SPAG9, ARFGAP1, HM13, PPP5C, NOL7, PIN1, TMEM87A, HMGB2, ECHS1, PI4KB, MRPS26, BUD23, CWC15, SRSF1, PSMG1, METTL3, ATP5MC3, GCN1, MTHFD1, NUB1, VPS45, NTHL1, DDX41, SSU72, ALKBH5, PGD, DUS1L, CKS2, UQCR10, PIGS, CCDC12, DFFA, RNF167, CBS, CEBPZ, MCRS1, NAE1, ACAT1, LRPPRC, TXLNG, RBX1, EIF4H, AIMP2, LTAP1, SNF8, MRPS11, UQCRC2, PYGB, TOMM70, CLTB, TMEM106C, SMARCA4, RAE1, MIB1, DTL, CDKN2C, SLBP, PDCD6IP, FAM193B, PERP, DUS3L, PCNA, FYN, MARS1, R3HCC1, GARS1, NDUFAF3, PSMD11, SMC1A, CASC3, NME3, CHD4, RNF220, TSC22D3, CLPTM1, RANGRF, NDUFA1, WDR70, TIMM21, SLC1A5, HYOU1, XPO5, TRMT112, CST3, UCHL1, HTATSF1, CUL4A, CARM1, TIMM50, UBE4B, PGM1, PPIB, TCEANC2, PSMD7, ATP6V1H, NDUFA10, AHSA1, SRP54, KHDC4, ELOB, SF3A1, SLC38A2, PBRM1, GSTK1, RSL1D1, UBC, EDRF1, MIIP, GANAB, IVD, HPRT1, MDK, B4GALT3, RNPEP, CTTN, CD2BP2, POLR2G, SSR2, FUS, EFHD2, NAPA, POLR3K, EIF5A, DIAPH3, LMNB1, USP19, MYH10, YKT6, CDH2, SF3B3, MTSS2, SELENOH, TBC1D9B, EIF2S1, RBM3, SYMPK, XPO6, PSMB1, AHCY, IFRD1, ZC3H4, SFT2D1, PLK1, HSPA13, KLHL12, GPBP1L1, GADD45GIP1, ZDHHC3, UBAP2L, MCM7, SNX9, WAPL, TWNK, MXD4, ARMC9, SDHA, GLS, LAMC1, TOMM40, LMAN1, NMT2, GTPBP1, TNPO3, SGTA, RNF40, TXLNA, HSD17B12, MCM5, DAZAP1, EPB41, PAICS, RPS21, ARRB2, XBP1, APEX1, NUCKS1, TM2D3, AGRN, UTP11, CLTA, OTUD5, NVL, SRPK1, POLE3, GLOD4, PITX1, TRAF3, KHDRBS1, SQSTM1, NME1-NME2, TM9SF4, SEC13, CRK, TYMS, YWHAQ, TRIP6, DTNBP1, POLD2, DCAF7, XPO1, PIP4P1, DCAF15, CD276, PEPD, MAP3K7, MLEC, PGRMC1, SUPT5H, ACLY, ACAD9, PPP2R5C, STK25, ARL8A, WRAP53, RABEP1, STIP1, AUP1, ANXA11, CEP72, TBC1D4, SMIM7, HNRNPK, TIMP2, TROAP, UXT, GMDS, HEY1, AK2, CYB5R3, GATD3, PLS3, CHLSN, ADGRL2, RANBP1, TRNAU1AP, KRR1, PREB, NDUFA9, TRMT2A, POLDIP2, PNP, RPL35, PTDSS2, TMBIM6, SMOC1, SNRNP25, CDV3, CHD1, UBE2T, MICU1, SKI, MICALL1, EHBP1, ILF3, YARS1, BUD13, POR, HNRNPUL1, PNN, AKT1, MTARC1, UBTD2, UQCC2, FLYWCH1, EIF3I, RPS19BP1, LBR, EIF2B3, NOC4L, SF3B6, GINS4, CLTC, CCT5, POLR2C, SETD1A, OGT, RBM5, BCL9, CENPX, RBM10, SRSF2, ZNF740, DHX33, FUCA2, TAF5L, NAA15, HCFC1, EXOSC9, SDAD1, TOP1, YTHDC1, VDAC3, SPG7, RAB10, GOT2, ZFR, TLE3, LARS1, ALDH18A1, GSPT1, EMC3, EXOSC5, HNRNPU, CDK5RAP1, MED10, HSPA8, HADHA, ISG20L2, FXN, HEBP2, SUMF2, MYL6B, RBM17, GPN3, CHTOP, ADIPOR1, PSAP, DAPK3, CREBBP, RBBP7, METAP1, TSR1, SACK1D, NDUFS1, CDT1, CIRBP, SMARCC1, PYCR1, PDCD11, SMG5, ARIH2, SLC16A1, CHAF1A, HCCS, ARF6, TOP2B, PSMD1, CAMK2G, MSI2, BAX, NARS1, KCTD3, CCT4, TRA2A, ARF4, XRN2, XAB2, TMEM237, FBXO9, NANS, PIH1D1, IPO8, KIF23, GHITM, ANKRD40, ASPH, ERGIC1, SRM, SRSF4, CENPP, DYNLRB1, HSPA14, ATN1, STX8, GUSB, MAP2K1, SPSB2, TAF2, TCERG1, KAT2A, SMG6, STAU1, MAPKAPK5, LNPEP, MPI, CLUH, WDR1, IRAK1, PRDX5, COMMD2, EIF3G, NDUFAB1, POLE, RPS14, TACO1, MED6, LARS2, GMNN, ACBD3, UCK2, PLEKHJ1, KIF1C, POLR2B, INTS1, CCNI, ELP5, GNB1, NOLC1, GPATCH4, KDM1A, SRSF11, PPP1R9B, MCM10, YME1L1, AGK, ATAD3B, ASNSD1, UBE2Q1, PRMT1, ARPC5, ATIC, COPS6, FLCN, PRDX4, SNRPC, USF2, GID8, PRPF8, TICRR, ASIC1, PRPF3, HDGFL2, IMPDH2, OGA, UNCX, CSTF3, AKAP8, GUCD1, NOP10, ALDH9A1, IGF2BP1, SIM2, HSD17B4, ANKLE2, NSUN2, CALU, PTPRF, LMO4, DHX38, TKT, SNRPA, PTBP2, CC2D1B, CCDC47, PCMT1, HAUS8, TPR, YY1, ZWINT, GSE1, MRPS15, TMEM43, UBL5, POLG, MRPS23, CCDC137, BAZ1B, CARS1, NRBP1, HSP90B1, PARP1, CSTB, LDHA, AGAP3, TMSB10, ACVR1B, MRPL11, EIF4EBP1, TCOF1, SF1, RCC2, MPHOSPH10, APH1A, SPEN, COPS3, ETF1, IFT52, COX7B, USP22, CENPO, ATP2A2, MCM6, POLR3E, FAU, SLC4A2, IDH3B, MCM4, NCAPG2, NCOA6, ARID1A, HACD3, GRPEL1, SMYD5, CISD2, EIF3L, TIMM44, TCEAL8, NSMCE1, CCT6A, PRDX6, SNAP47, MRPL18, DHCR24, PRMT2, UBA52, TARS1, NAXE, RPUSD3, PACS2, TRAPPC8, COX6B1, EIF2B2, TBCD, FAM50A, CPSF6, RPS9, BCL7A, NDUFV1, PHGDH, NCLN, RBM28, SLC5A6, PLCG1, CCNB1, CCDC124, PSMA5, XPNPEP1, HMGN3, AKAP8L, BTG3, SPTSSA, RBM23, MACROD1, FANCD2, AP1S1, POLR1A, VPS37B, VPS4A, CENPT, UROD, PFDN2, PAK1IP1, DCTPP1, IARS1, TAF11, GPT2, PUF60, CYB5B, TSPO, HNRNPM, GLG1, DNAJA2, PUS1, TAOK2, RRP1B, TRUB2, KPNB1, ATP1A1, SRP68, DIPK1B, ATP13A1, SRSF9, SFPQ, GRIPAP1, XPC, BMPR2, ZNF703, TATDN2, PITPNB, USP1, MAZ, PRCC, SCO1, RHOT2, REEP2, FIBP, ARHGDIA, INCENP, PIM3, CALM3, PTOV1, DHPS, PA2G4, UQCC1, RNF187, CARHSP1, HUWE1, STX5, PITRM1, TMED4, RAB5C, ZC3H18, YWHAH, BRAP, GET3, ARL6IP5, C19orf53, STMN1, PMAIP1, PFAS, COPA, LMF2, U2AF1, PARK7, CCP110, DNTTIP1, PARVB, PSMA1, PYGL, SDE2, FNBP1, SLC35B1, NSDHL, KXD1, CCAR2, ANXA7, PTK2, MINK1, EIF4G1, RPL31, USP11, CHCHD6, ITM2B, POLR2E, WASHC5, PSME3, PDIA4, PHF23, ALDOA, NOP53, LRRC47, BPTF, DDOST, LSM3, MRFAP1L1, EYA4, MALSU1, SIN3A, COX5B, FUBP1, FOXK2, GIGYF2, SNRPG, BCLAF1, TBX1, LONP1, STRN4, FBXL3, ZNFX1, FLNA, TRAPPC6B, THOC6, C19orf47, PSMB2, MACROH2A1, PSMD8, GPX4, LAS1L, SPTLC1, CDK5RAP2, MTNAP1, TOP2A, CDC37, ADAM17, EPS15L1, NDUFS3, UBL4A, NT5C3B, VPS25, ACTR2, PDAP1, EME1, FARSA, NUSAP1, PARP2, ANKFY1, LRPAP1, RAB1A, TSR2, RPL36AL, SDHB, RIOX2, REX1BD, THRAP3, SFSWAP, DVL1, PQBP1, CTCF, TIMMDC1, NUP133, RAB8A, DDB1, BCCIP, PPP1R7, TRIP13, UBE2M, SESN2, NUP85, DNAJA1, RBM26, POLR2A, POLR3H, EXO1, CDC45, CKB, MAP4K4, LETMD1, CREB3L2, PODXL2, PRR14, SART1, MDH1, MGME1, ATP5F1C, DEAF1, SSRP1, ABCC1, NUP188, APMAP, RRM1, INTS3, SNAP29, URM1, LSM7, UCHL3, DARS1, UPF3B, NUDT5, EIF2S2, SCML1, DHX30, KRI1, SMNDC1, PKMYT1, SUPT16H, PPP4C, EXOSC2, CTSA, MTHFD2, NGDN, BYSL, ACTN4, NDUFA13, PTMS, AIP, WDR26, MTDH, NRN1, NUP160, SEPTIN11, NUP205, SNRNP200, NRDC, PSMD3, SENP3, SAP30BP, DDX3X, SDF4, ATP8B2, WDR5, KAT8, CKAP5, EXOSC10, PSMC2, MACROH2A2, MIS18BP1, FASN, KAT7, NUP153, ELP2, C11orf58, SARS1, DDRGK1, MRPS22, DHX9, CCT2, MACO1, CANX, PRPF31, PITPNA, AIFM1, BSDC1, COQ8A, GBF1, CALR, MRFAP1, MANF, ORC1, LAMP1, TMEM263, GALNT2, VTI1A, MTIF2, TFDP1, CHAF1B, PRRC2C, KDM5C, CSNK1D, NPLOC4, HNRNPF, NAA10, HSP90AA1, TERF2IP, PES1, TMED2, CWC27, SELENOF, UNC45A, KDM5A, IFT57, SNRPB2, CTBP1, RUVBL2, NOP56, PTRH2, TPX2, LRP11, NDUFA2, MTCH2, PCNP, AP1B1, NXF1, CSK, SREBF1, RPN2, GNAS, MCM3AP, GRN, PRPF6, MCM3, IARS2, ENOPH1, EMD, DDHD1, BCAP31, ARMC7, HNRNPH1, RUFY1, EIF4G2, CERS2, EXOSC1, GDI1, LARP4B, SNU13, MDH2, GYS1, DDX56, WTAP, MECR, HK1, NDFIP2, MRPL23, UNG, RPL19, EIF1, GFUS, PPIL2, AP2A2, ZNF777, GEMIN6, AKR7A2, GORASP2, PSMB6, HDAC2, ACADM, SAFB, AP2M1, RRP9, GNB2, RPL37A, CARMIL1, STIM1, LETM1, SMARCB1

Column: pone.0060788.pdf-6-Gene
Genes (7): FLNA, NFKB2, CALM3, EIF4G2, HSPA5, RPL34, PRKDC
